Source: Rummagene, which extracts columns of genes from supplementary tables. Genes are given as human symbols even where the study used another organism, and not in the table's order.

Genes (1525): AADAT, ABHD14B, ABHD17A, ABHD3, ABHD8, ABRAXAS1, ACACA, ACAD11, ACAD8, ACADL, ACBD4, ACER2, ACKR3, ACO2, ACP3, ACP6, ACSBG2, ACSL1, ACSL6, ADAM22, ADAMDEC1, ADAMTS20, ADAMTS6, ADAMTS7, ADARB2, ADAT3, ADCY6, ADCYAP1R1, ADD2, ADGRL1, ADGRL4, ADK, ADTRP, AFG2B, AGAP4, AGK, AGL, AGPAT2, AGRN, AIG1, AJUBA, AKAP10, AKAP8, AKNAD1, AKR1B1, AKR1C1, AKR1C2, AKT3, ALDH1A2, ALDH1L2, ALDH3A2, ALDH9A1, ALG11, ALG3, ALG5, ALS2CL, ALX4, ANGPTL2, ANGPTL4, ANKRA2, ANP32E, ANXA4, ANXA9, AP2B1, AP2S1, APBB1IP, APOBEC3B, APOBEC4, APOBR, APOC1, APOE, APOL2, APOM, APOOL, APRT, AQR, ARCN1, ARHGAP20, ARHGAP27, ARHGDIA, ARHGEF11, ARHGEF12, ARHGEF17, ARHGEF35, ARHGEF37, ARHGEF40, ARID4A, ARIH1, ARL1, ARL4D, ARL6IP4, ARMC1, ARRB1, ARSG, ARSJ, ARV1, ASAH2B, ASGR2, ASPDH, ASPHD2, ASXL2, ATF2, ATF3, ATG10, ATOSA, ATP11C, ATP23, ATP2A2, ATP2B1, ATP6V0E2, ATP6V1A, ATP6V1B1, ATR, ATXN3, AURKB, B3GALT6, B3GAT2, B3GNT4, BAIAP2, BAMBI, BANF1, BAZ2A, BBLN, BCAM, BCAR1, BCCIP, BCL2L2-PABPN1, BEX5, BICDL1, BIRC3, BMF, BMP1, BNC1, BNIP1, BOD1L1, BORA, BRD8, BRPF3, BRWD3, BTAF1, BTBD8, BTC, BTG2, C14orf119, C19orf47, C19orf73, C1QL1, C1QTNF2, C1R, C1orf54, C2, C20orf144, C3, C3AR1, C4orf54, C9orf43, CACNA1C, CACNA2D4, CALHM6, CAMK2G, CAMK2N2, CANX, CAPN11, CAPN6, CAPN7, CAPZA1, CAPZA2, CARD9, CASP8AP2, CAST, CASTOR1, CATSPER1, CATSPERQ, CAVIN2, CBFA2T2, CBLN1, CBLN3, CCDC110, CCDC117, CCDC154, CCDC167, CCDC190, CCDC191, CCDC51, CCDC85B, CCDC86, CCL19, CCL20, CCL3L1, CCND2, CCNF, CCNK, CCNP, CCR1, CCR5, CD247, CD302, CD40, CD52, CD63, CD93, CDC25C, CDC34, CDC5L, CDC73, CDCA5, CDH12, CDH5, CDK13, CDK2AP1, CDKN1B, CDPF1, CDX2, CEBPZ, CELF1, CELSR2, CENATAC, CENPC, CENPL, CENPQ, CEP128, CEP192, CEP295, CEP70, CERCAM, CERKL, CERS5, CFAP119, CFAP20DC, CFAP221, CFAP58, CFAP91, CFH, CFP, CH25H, CHMP1A, CHODL, CHPF2, CHRAC1, CHRDL1, CHRDL2, CHRNA1, CHRNA5, CHST12, CHST2, CIAO2A, CIB1, CIBAR1, CIMAP3, CIPC, CIROZ, CKAP2, CKMT2, CLDND1, CLEC11A, CLEC18B, CLNS1A, CLPTM1, CLSTN3, CLVS2, CMKLR2, CMTM8, CNDP1, CNDP2, CNEP1R1, CNN1, CNOT4, CNRIP1, CNTRL, COL13A1, COL16A1, COL21A1, COL27A1, COL5A1, COX11, COX8C, COXFA4L3, CPLX1, CPLX2, CPM, CPXM1, CR1, CREB3L4, CRTC3, CRY1, CRYBG3, CSMD3, CT55, CTCF, CTDSPL2, CTSF, CTSS, CX3CL1, CXCL12, CXCL16, CXorf38, CYBRD1, CYTH2, DALRD3, DBNL, DCAF17, DCAF4L2, DCAF6, DCAKD, DCHS2, DCK, DCLK2, DCST2, DCTN4, DCUN1D3, DDAH2, DDI2, DDIT4L, DDO, DDOST, DDX17, DDX21, DDX52, DEF8, DEFB103A, DENND10, DENND2B, DENND5B, DET1, DFFA, DFFB, DHRS4L2, DHRSX, DHX57, DHX9, DIAPH3, DIS3L, DISC1, DLX1, DMGDH, DMRTA2, DMXL1, DNA2, DNAAF5, DNAH2, DNAI7, DNAJA3, DNAJB5, DNAJC12, DNAJC24, DNAJC5, DNAJC7, DOCK10, DOCK7, DOHH, DOK5, DONSON, DPH2, DPH5, DRAM1, DRC12, DSEL, DSN1, DTNBP1, DTX1, DUS4L, DUSP3, DUSP6, DUSP7, DYNC2I1, DYNLT1, DYNLT3, EBF4, EDF1, EDNRB, EEF1AKMT3, EFCAB10, EFR3A, EGF, EGFL6, EIF2AK2, EIF2AK4, EIF2D, EIF3I, EIF4A2, EIF4G1, ELAC2, ELAVL2, ELMO1, ELOA2, ELOVL5, EME1, EMILIN1, EML6, ENAH, EP300, EPHA3, EPHB2, EPHX2, ERCC6, ERG28, ESPL1, ESRP1, ESYT2, ETFB, ETHE1, ETV1, EXO1, EXOC3L1, EXOC6, EXOC6B, EXOC7, EXOSC1, EXOSC7, EYS, F12, F2RL3, FABP3, FAM120AOS, FAM161A, FAM163A, FAM178B, FAM20C, FAM50A, FAM9A, FANCI, FARSB, FBLN1, FBXL18, FBXL5, FBXL6, FBXO3, FBXO32, FCGR2A, FDXR, FERMT2, FGD5, FGF5, FIG4, FILIP1, FILIP1L, FKBP15, FLYWCH2, FMO1, FMO4, FN1, FNDC3A, FOS, FOXD1, FOXK1, FOXL1, FOXM1, FPGS, FPGT-TNNI3K, FPR2, FRY, FTSJ1, FUT1, FXR1, FXYD5, FYB1, FZD7, GABRE, GADD45G, GAGE12J, GALM, GALNT14, GALNT2, GARRE1, GATA3, GATAD2A, GBA3, GCGR, GCNT1, GDF11, GDNF, GEM, GFI1, GGNBP2, GIN1, GJA3, GJA5, GJC3, GK5, GKAP1, GLA, GLB1, GLDC, GLIPR2, GNA14, GNAZ, GOLGA5, GOLGA6L10, GOT1, GPR108, GPR137C, GPR157, GPR158, GPR176, GPR21, GPR35, GPR75, GPRASP2, GPSM2, GRB2, GRINA, GSTO1, GSTZ1, GTF2A1L, GTF2H3, GTF2I, GTSF1, GZMM, H2AC6, H2BW1, H2BW2, H3C13, HACD2, HACD3, HAO2, HAS1, HDAC4, HDGF, HDHD2, HDX, HEBP1, HECTD4, HECW1, HELB, HELLS, HEMK1, HERC2, HEXB, HHAT, HIF3A, HJURP, HK3, HLA-B, HLA-DQA1, HLTF, HMGA2, HMGB2, HMGCL, HMGCS1, HMGXB3, HNRNPH3, HOXA5, HOXB1, HOXB7, HOXB9, HOXC13, HOXD13, HPGD, HPS1, HS3ST3B1, HSBP1, HSPA4L, HSPA5, HTR2A, HTR3C, HTRA3, ICA1L, ICE1, ICOSLG, IER3, IFI30, IFNL3, IFNL4, IFT20, IGIP, IGSF9B, IKZF3, IL17B, IL18R1, IL1RAP, IL24, IL37, IMP3, IMPDH1, INAVA, INCA1, INCENP, INHBB, INO80C, INO80D, INPP5B, INPP5J, INSIG2, INSL6, INTS2, INTS4, INTS7, IPO8, IRAG2, IRAK1, IRF3, IRF8, ISCU, ISY1, ISYNA1, ITGA1, ITGA4, ITGAM, ITM2B, ITPR1, ITPR3, JAG1, JAG2, JAK3, JARID2, JOSD2, JUNB, KANSL1L, KAT5, KAT7, KCNA4, KCNC4, KCND3, KCNIP1, KCNJ5, KCNQ4, KCTD10, KCTD11, KCTD14, KCTD16, KCTD3, KCTD5, KDELR1, KDELR2, KDM4B, KDM5B, KIAA0930, KIAA1549L, KIAA1755, KIF18B, KIF20A, KIF20B, KIF21B, KIF26B, KIF4A, KIFC3, KIR2DL4, KIR3DL1, KISS1R, KLF12, KLHDC9, KLHL18, KLHL27, KLHL35, KLHL6, KLRC1, KLRF1, KLRG2, KMT2A, KPNA1, KRT18, KRTAP5-1, KYNU, LAIR1, LAMA2, LAMB1, LAMC1, LAMP3, LAMTOR1, LANCL2, LARGE1, LARP1B, LAT2, LBX2, LCA5, LCMT1, LDB2, LEAP2, LENG1, LFNG, LGI2, LGMN, LIF, LIG3, LIMS2, LIN9, LMAN2, LMBR1, LMBRD2, LMCD1, LMLN, LMO1, LOX, LPAR3, LPO, LRIF1, LRIG1, LRP1, LRP4, LRP6, LRPAP1, LRRC49, LRRC57, LRRCC1, LRRFIP1, LRTM3, LSM7, LSMEM1, LTB, LTBR, LTN1, LUM, LUZP2, LY86, LYL1, LYRM1, LYRM9, LYZL4, MACF1, MAF, MAG, MAGEA10, MAGEB17, MAGED1, MAGI2, MAMLD1, MAN1B1, MAOA, MAP2K6, MAP3K7CL, MAPT, MARCKS, MAST4, MAU2, MCM3, MCTP1, MDC1, MDFIC, MED9, MEF2C, MEIOB, MEIS1, MELK, MEMO1, MESD, MEST, METRNL, MFAP2, MFF, MFSD1, MFSD12, MGA, MGST2, MICAL1, MICAL3, MISP3, MIX23, MKLN1, MKNK1, MLF2, MMP25, MMP28, MNDA, MORF4L1, MOS, MOSPD3, MPLKIP, MPRIP, MPV17L, MREG, MRGBP, MRGPRX3, MRPS12, MRPS2, MRPS5, MSH2, MSMO1, MT-CO1, MT-ND4L, MT2A, MTCH1, MTFR1, MTFR2, MTMR14, MTUS2, MUC1, MUS81, MXRA5, MXRA8, MYBL1, MYC, MYEOV, MYH7B, MYLK4, MYSM1, NACC1, NAF1, NAIF1, NAIP, NAP1L1, NAPEPLD, NAT10, NAT14, NAT9, NBDY, NBEA, NBN, NBPF4, NCAPD3, NCAPG, NCBP2AS2, NCEH1, NCF2, NCKAP1L, NCOA2, NCR3LG1, NDFIP1, NDST1, NDUFA10, NDUFA11, NDUFAF3, NDUFB11, NDUFB8, NDUFC2, NDUFS1, NECAB3, NEDD4, NEK2, NEURL1B, NFAM1, NFAT5, NFATC2IP, NFE2, NFE2L2, NFRKB, NICN1, NIPA1, NIPAL4, NKTR, NKX2-4, NKX2-8, NLN, NLRP11, NLRP12, NMD3, NME1, NME8, NMNAT1, NOL7, NPAT, NPDC1, NPHS2, NR1H2, NRAS, NRBF2, NRCAM, NRP1, NRTN, NT5DC3, NTF3, NTN5, NUP155, NUP50, NUP58, NUP85, NUP98, NXPE4, NXPH2, NXPH3, ODAD2, OGDH, OGG1, OIT3, OLFM1, OMD, OMP, ONECUT1, OPTC, OR13C3, OR1J2, OR1J4, OR2I1, OR4C6, ORC1, ORC2, ORC6, ORMDL3, OSBP, OSTC, OTUD4, OTUD6B, OTUD7B, OXCT1, P2RY8, P4HA1, PABIR2, PAGE3, PAK1, PALM2AKAP2, PALM3, PANX2, PAPOLB, PARM1, PARPBP, PARVB, PATE2, PATE4, PATL2, PAX3, PAXX, PBDC1, PBX1, PCCA, PCDHA7, PCDHB16, PCDHB3, PCDHB6, PCLAF, PCMTD1, PCNX1, PCP2, PCYT1B, PDCD10, PDE7A, PDE9A, PDK2, PDS5A, PDX1, PEA15, PELI2, PES1, PEX14, PEX16, PFKFB4, PGAP1, PGBD1, PHC1, PHC2, PHF8, PHLDA1, PHRF1, PI15, PIAS3, PICALM, PIGA, PIK3AP1, PIK3C2B, PIK3IP1, PIKFYVE, PITHD1, PITPNB, PKN2, PKP3, PLA2G10, PLAAT5, PLCB1, PLCD1, PLCL1, PLD2, PLEKHA1, PLEKHA3, PLEKHA8, PLEKHJ1, PLEKHM1, PLEKHN1, PLEKHO2, PLK1, PLK3, PLOD3, PLP2, PLPP1, PLPP2, PLPPR4, PLSCR2, PLXND1, PMF1, PNMA5, PNN, PNP, PNPLA2, PNRC1, PODXL2, POGZ, POLA1, POLH, POLR2D, POLR3GL, POM121, POM121L2, POMP, PPARG, PPFIA2, PPIA, PPM1B, PPP1R3G, PPP2R3A, PPP4R4, PRAME, PRAP1, PRDM14, PRDM16, PRDM5, PRDX1, PREX1, PRKAA1, PRKCI, PRKCSH, PRKDC, PRMT1, PRND, PROK2, PROKR2, PRPF3, PRPF39, PRPS2, PRPSAP2, PRRC2C, PRRX2, PRSS12, PRSS36, PRXL2A, PSMA3, PSMA7, PSMB1, PSMB6, PSMC3IP, PSTPIP2, PTGDR, PTK2B, PTP4A2, PTPA, PTPN11, PTPN22, PTPRB, PTPRJ, PTPRM, PTRH2, PUS1, QPCTL, R3HCC1L, RAB11FIP2, RAB14, RAB18, RAB21, RAB27B, RAB3D, RAB4A, RAB9A, RAD51AP1, RAD54L2, RAF1, RALA, RALY, RANBP3L, RAPGEFL1, RBM24, RBMS1, RBPMS, RBX1, RCAN3, RCC1, RCN1, RDX, RECQL, RECQL4, REEP4, REEP6, RELB, RELT, RER1, RGP1, RGS17, RGS2, RHBDD1, RHBDL3, RHOB, RHOQ, RIDA, RIN2, RIOK1, RIOX2, RLBP1, RMC1, RNASE6, RNASEL, RNF169, RNF19A, RNF2, RNF31, ROBO2, ROPN1, RPAP1, RPH3AL, RPL17, RPL18, RPL27A, RPL36A, RPL39, RPL5, RPN1, RPRD2, RPS24, RPS26, RPS29, RPS6, RPS6KC1, RRAD, RRAS, RRAS2, RRM2, RRP1B, RSPO3, RSPO4, RTKN, RTN1, RUBCNL, RUNX2, RUVBL2, RWDD4, RXFP1, S100A11, S100P, SACS, SAFB, SAG, SALL3, SAMD15, SAP30, SARDH, SARM1, SAT1, SCAI, SCAMP2, SCRN1, SDF4, SDHB, SEC22B, SEC61A1, SELENOH, SELENOO, SELENOW, SEPHS1, SERINC4, SERP2, SERPINB7, SERPINE2, SERPINH1, SF3B3, SFPQ, SGCA, SGCG, SGO1, SGPL1, SGSM3, SH2B2, SH2B3, SH2D3C, SH2D5, SH3BGRL, SH3BP2, SH3BP4, SH3GL1, SH3GL3, SHANK1, SHANK2, SHISA2, SHISA8, SHKBP1, SHROOM1, SIDT1, SIGLEC1, SIGLEC10, SIGLEC9, SIK2, SIK3, SIRAL2, SKIL, SKOR2, SLA, SLC11A1, SLC12A7, SLC15A3, SLC19A1, SLC1A4, SLC20A2, SLC23A2, SLC24A3, SLC25A13, SLC25A25, SLC25A33, SLC25A40, SLC25A46, SLC26A4, SLC2A11, SLC2A13, SLC30A7, SLC35A3, SLC35E3, SLC37A2, SLC43A3, SLC46A2, SLC52A2, SLC61A1, SLC66A1, SLC6A17, SLC7A3, SLC9A1, SLC9C2, SLIT2, SMAD4, SMAD5, SMC3, SMC6, SMG1, SMG9, SMIM20, SMPD1, SMYD3, SNED1, SNRPA1, SNRPB, SNRPE, SNRPG, SNU13, SNURF, SNX20, SOCS1, SORBS2, SOS2, SOWAHC, SP6, SPAG7, SPANXC, SPARCL1, SPAST, SPDL1, SPDYE18, SPG11, SPIN2B, SPIRE1, SPON1, SPTBN4, SPTLC3, SRBD1, SRCAP, SREBF2, SRF, SRP68, SRPRB, SRSF11, SSRP1, ST3GAL2, ST6GALNAC5, STAC3, STARD4, STARD9, STAT3, STAT4, STH, STK17B, STK33, STMP1, STOM, STRADB, STRAP, STRN, STX1A, STXBP3, SULT1A1, SYBU, SYCP1, SYNE1, SYT11, SYT2, SYT3, SZT2, TAC1, TACR2, TAF1D, TAF3, TAF5L, TANGO6, TAP2, TASOR, TBC1D2, TBC1D22A, TBC1D5, TBC1D8B, TBR1, TCAF1, TCEAL3, TCEAL6, TCF21, TCF25, TCIRG1, TDRD7, TECPR2, TEDDM1, TERF1, TET2, TEX19, THAP1, THOC2, THRA, THSD1, THUMPD1, TIAM1, TICAM1, TIMM44, TIMM8B, TIPRL, TIRAP, TLCD4, TLNRD1, TLR2, TLX1, TM2D2, TM9SF2, TMBIM4, TMC1, TMED9, TMEM102, TMEM108, TMEM131, TMEM131L, TMEM147, TMEM14A, TMEM150B, TMEM164, TMEM167A, TMEM183A, TMEM200B, TMEM250, TMEM33, TMEM43, TMEM60, TMEM62, TMEM71, TMEM86A, TMPRSS9, TNFRSF10B, TNFRSF11A, TNFSF10, TNIP2, TNK1, TNNI3K, TNRC18, TOM1, TOP1, TOPBP1, TOPORS, TOX, TP53INP2, TP53RK, TP53TG5, TPM2, TPM3, TPPP, TPSB2, TRA2B, TRAPPC14, TRAPPC3, TRDN, TRIB2, TRIM16, TRIM4, TRIM45, TRIM71, TRMT10B, TRMT11, TRMT61A, TSG101, TSHB, TSPAN11, TSPAN14, TSPAN33, TSPAN5, TSPAN9, TSSK6, TTBK1, TTC32, TTC33, TTC7B, TTF2, TTLL3, TUBA4B, TUBB3, TUBB4A, TUT4, TVP23B, TWF2, TXK, TXLNG, TXNDC16, TXNRD3, TYRO3, UAP1, UBAP2L, UBE2F, UBE2G2, UBE2L3, UBE2Z, UBE3A, UBE3B, UBE4A, UBR4, UGP2, UNC5D, UPK3A, UQCC5, UQCRQ, UROS, USF3, USP17L7, USP31, USP33, USP54, UTP18, VAC14, VAMP1, VCL, VIPR2, VIRMA, VPS13C, VPS29, VSIG10, VSIG4, VSTM5, VTCN1, WAS, WDPCP, WDR17, WDR4, WDR49, WDR76, WDR81, WDR87, WDSUB1, WFDC2, WIPI1, WNT10A, WNT5A, WSB2, WSCD2, WWC2, XG, XPO4, XRCC3, YIF1B, YTHDF1, YWHAH, ZBED8L, ZBTB16, ZBTB25, ZBTB39, ZC2HC1C, ZC3H12C, ZCCHC18, ZCCHC2, ZDBF2, ZDHHC1, ZDHHC4, ZDHHC7, ZDHHC9, ZFAND1, ZFAND2B, ZFP2, ZFP36L2, ZFP41, ZFP57, ZHX1, ZIC3, ZKSCAN3, ZKSCAN5, ZKSCAN7, ZMAT1, ZMYM1, ZMYND12, ZNF140, ZNF146, ZNF17, ZNF18, ZNF2, ZNF219, ZNF227, ZNF25, ZNF280C, ZNF317, ZNF335, ZNF343, ZNF347, ZNF408, ZNF426, ZNF429, ZNF44, ZNF443, ZNF469, ZNF491, ZNF492, ZNF502, ZNF503, ZNF527, ZNF561, ZNF564, ZNF575, ZNF578, ZNF585A, ZNF596, ZNF610, ZNF614, ZNF620, ZNF639, ZNF655, ZNF66, ZNF660, ZNF676, ZNF697, ZNF724, ZNF732, ZNF74, ZNF747, ZNF776, ZNF780B, ZNF786, ZNF787, ZNF91, ZNRF1, ZPR1, ZSCAN12, ZSCAN16, ZSCAN23, ZSCAN30, ZW10, ZWINT, ZYG11A
Column: aging-14-203807-s003.xlsx-Sheet1-Unnamed_17
Caption: m6A modification clusters using the “limma” package and took the intersection (Figure 5A and **Supplementary Table 4**)

Genes (1540): A4GALT, AARS1, ABCA2, ABCA3, ABCB10, ABHD14A-ACY1, ABI3, ABT1, ACBD4, ACP4, ACP5, ACSL5, ACSM1, ACSM5, ACTC1, ACTR8, ACY1, ACYP2, ADA2, ADAM10, ADAM15, ADAM8, ADAMTS6, ADARB2, ADCK1, ADGRG4, ADH6, ADM5, ADNP2, AGBL3, AGFG2, AGK, AGO1, AHDC1, AIF1, AK3, AKAP11, AKAP6, AKR1B1, AKR1C1, ALDH18A1, ALDH1B1, ALDH1L1, ALDH8A1, ALKBH3, ALKBH5, ALOX5, ALPK1, ALPK3, ALPL, AMER2, AMIGO2, AMPD2, AMPD3, AMY2B, ANKRD11, ANKRD31, ANKRD36B, ANKRD50, ANO4, ANO8, AP1S1, AP2M1, APBB1, APBB3, APH1B, APOC1, AQP12B, AQP4, ARFRP1, ARHGAP10, ARHGAP15, ARHGAP18, ARHGAP20, ARHGAP31, ARHGAP33, ARHGAP45, ARHGEF9, ARK2N, ARL11, ARL17A, ARL17B, ARL5A, ARL8A, ARMC3, ARMCX4, ARPC4, ARPC5, ARPC5L, AS3MT, ASAP2, ASB8, ASH1L, ASPM, ASPSCR1, ASXL2, ATAD2, ATF6, ATF6B, ATMIN, ATP12A, ATP5F1E, ATP5MK, ATP6V0E2, ATP6V1F, ATP7B, ATP8B1, ATP8B2, ATRIP, ATRX, AVL9, AZI2, B3GNT7, B3GNT9, B4GALT6, B4GAT1, BAG6, BAX, BBLN, BCL2L13, BCL6B, BCO2, BICC1, BLCAP, BLM, BMF, BMP7, BMS1, BNC2, BOLA3, BPHL, BPTF, BRCA1, BROX, BRPF3, BRSK2, BRWD1, BSG, BTBD7, BTK, C10orf105, C11orf24, C15orf61, C16orf54, C16orf86, C18orf32, C1QB, C1orf53, C1orf54, C20orf144, C21orf58, C2orf92, C3orf18, C5AR2, C5orf52, C6orf120, C8orf58, C9orf72, CA3, CACHD1, CAMKV, CAMSAP3, CAPZA2, CARD6, CARS1, CASC3, CASP9, CASZ1, CATSPERB, CAV2, CAVIN2, CBLN1, CBS, CCDC12, CCDC14, CCDC142, CCDC149, CCDC191, CCDC39, CCDC50, CCDC81, CCDC86, CCDC88A, CCDC88C, CCDC97, CCK, CCL19, CCL2, CCN1, CCND3, CCNDBP1, CCNQ, CCP110, CCSER1, CCT3, CCT5, CCT7, CD14, CD180, CD200R1, CD207, CD302, CD38, CD53, CD86, CD93, CDC27, CDC7, CDH2, CDH7, CDH9, CDK18, CDK2, CDK4, CDKN2B, CDX1, CEACAM4, CELF1, CELF3, CENATAC, CENPQ, CEP126, CEP250, CEP295NL, CEP44, CEP83, CERS1, CFAP184, CFAP95, CFP, CGGBP1, CGNL1, CHD1, CHD4, CHD7, CHERP, CHMP3, CIT, CLDN7, CLEC4A, CLEC4D, CLEC4E, CLEC9A, CLIC1, CLNK, CLPTM1, CLPX, CLTRN, CMKLR2, CNEP1R1, CNFN, CNIH3, CNN1, CNOT11, CNOT2, CNR1, CNTLN, CNTNAP2, COA3, COA4, COL1A1, COL25A1, COL3A1, COL5A1, COL6A1, COL9A3, COLGALT2, COMP, COPS4, COQ7, COX17, COX19, COX4I1, COX4I2, COX7A2L, CPA3, CPNE3, CPQ, CPSF2, CPTP, CPVL, CRABP1, CRB1, CREB3L1, CREBRF, CREBZF, CRIP3, CRIPTO3, CRTC3, CRYBA2, CRYZ, CSDC2, CSE1L, CSK, CSNK2A1, CSPG4, CSTF3, CTDSP2, CTF1, CTNNBIP1, CUL9, CUTC, CXCL13, CXCL3, CXCL8, CYB5B, CYB5D1, CYBB, CYLD, CYP20A1, CYP26A1, CYP26B1, CYTIP, DALRD3, DARS1, DBP, DBT, DCAF13, DCAF17, DCAF7, DCBLD1, DCDC2, DCDC2B, DCP1A, DCTN2, DCUN1D1, DDX19B, DDX21, DDX27, DDX3X, DDX46, DDX59, DENND10, DENND2B, DENND4C, DEPDC1, DERL3, DET1, DGKD, DGKH, DHDH, DHFR2, DHRS13, DHRS4L2, DHX36, DICER1, DIPK2B, DIS3, DISC1, DLG3, DLGAP2, DLK2, DMTF1, DMTN, DNAI3, DNAJA1, DNAJA2, DNAJC1, DNAJC6, DNASE1, DNASE1L3, DNM1, DNMBP, DQX1, DRC11L, DRG2, DSC2, DST, DTD1, DTL, DUS1L, DUSP19, DUSP5, DYNC1I1, DYNC1LI2, E2F6, E2F7, EBF3, ECHDC2, ECHS1, ECRG4, EDRF1, EEF1AKMT3, EFTUD2, EGFL6, EGLN1, EHD4, EHHADH, EIF1AD, EIF2AK4, EIF3C, EIF3E, EIF5AL1, ELOA, ELOVL3, ELOVL5, EN1, ENG, ENPP4, EPB41, EPHB1, EPHX1, EPPK1, ERC2, ERCC2, ERCC3, ERGIC2, ERLIN1, ERP44, ERVW-1, ESAM, ESR1, ESYT1, ETAA1, ETFDH, EVA1A, EXOC6B, EXTL2, EYA1, EZH1, EZH2, F2RL1, FAAP100, FADD, FAF1, FAM111B, FAM117A, FAM120AOS, FAM131A, FAM181A, FAM20A, FAM20C, FAM217B, FAM219A, FAM222A, FAM47E, FAM89A, FAM91A1, FANCB, FANCL, FATE1, FBLN2, FBN1, FBXL15, FBXL18, FBXL22, FBXO10, FBXO24, FBXO45, FBXW11, FCER1G, FCF1, FCGR2C, FCN2, FGF8, FGFRL1, FHOD1, FICD, FKBP2, FLI1, FLOT2, FLT4, FLVCR2, FMO4, FMO5, FN3K, FNBP1, FNDC10, FNDC8, FOLR3, FOXA2, FOXD1, FOXK1, FOXO4, FOXQ1, FRAT1, FRAT2, FRMD4B, FXR1, FZD2, GABARAPL2, GABPB1, GABRA2, GAL3ST4, GALE, GALNS, GALNT1, GALNT13, GALNT5, GALNT6, GALNT7, GAREM2, GBA2, GBP2, GCG, GCKR, GCNT4, GEMIN5, GFUS, GGCX, GGPS1, GGT7, GIMAP4, GIP, GJA9, GJB2, GLYCTK, GMNN, GNA15, GOLGA8R, GOLGB1, GOT2, GPATCH11, GPATCH8, GPKOW, GPR161, GPSM2, GPSM3, GRAMD4, GRIA2, GRIA4, GRK5, GRM1, GRP, GRPEL1, GSDMA, GTF2H2C, GTF3C2, GZMB, GZMM, H2AC6, H4C16, H4C9, HADH, HAPLN1, HAUS2, HAVCR2, HCLS1, HCST, HDAC11, HDAC5, HDAC7, HDHD3, HEATR1, HECTD1, HECTD4, HELLS, HELQ, HERC1, HERC3, HES4, HEXB, HGH1, HIPK1, HIPK4, HLA-DMB, HLA-DOA, HLA-DOB, HLA-DPA1, HMCN1, HMGB1, HMGN1, HMHB1, HMOX2, HMSD, HMX1, HNRNPH3, HNRNPK, HOOK1, HOXA6, HOXC11, HPDL, HS6ST1, HSDL2, HSPB2, HSPB8, HTR4, HUWE1, HYOU1, ICA1L, ICE2, ICOS, IDH1, IER3IP1, IFI27L2, IFNGR1, IFT54, IGSF1, IGSF6, IKBKB, IL10RB, IL12RB2, IL1RAPL2, IL21R, IL2RB, IL33R, IL36R, IL9, ILF3, ING5, INKA1, INO80E, INTS1, INTS8, IP6K2, IPO11, IRAK3, IREB2, IRF2, IRX2, ISY1-RAB43, ITGA2B, ITGB2, ITPK1, ITPR2, IZUMO2, JADE2, JADE3, JAGN1, JAML, JMJD7-PLA2G4B, JRKL, KALRN, KANK1, KANK3, KANSL1, KAT6A, KAT6B, KCMF1, KCNA1, KCNAB1, KCND1, KCND3, KCNH2, KCNMA1, KCNN2, KCTD16, KCTD17, KCTD7, KDELR3, KERA, KIAA0232, KIAA0408, KIAA1143, KIAA1549, KIAA1958, KIDINS220, KIF13A, KIF17, KIF1B, KIF21B, KIF26B, KIF27, KIR2DL1, KIRREL3, KISS1R, KLC3, KLF3, KLHL25, KLHL38, KLRB1, KLRC4-KLRK1, KRABD3, KRT81, KRTAP1-5, KRTAP2-3, KRTAP21-1, L3MBTL1, LAIR2, LAMB2, LAMP1, LAMP2, LAMTOR1, LANCL2, LAPTM4B, LAPTM5, LARP1, LASP1, LBHD1, LBX2, LDB1, LDB3, LEF1, LENG1, LEUTX, LGI4, LHPP, LIMCH1, LIMK2, LIMS2, LIN28A, LIPA, LMO1, LNPEP, LNPK, LONRF1, LPAR2, LPAR5, LPIN2, LPXN, LRIT3, LRMDA, LRRC14, LRRC14B, LRRC25, LRRC37A2, LRRC40, LRRC66, LRRC73, LRRTM2, LRTOMT, LSM11, LTK, LY6G6C, LY6K, LYPD5, LYPLA1, MAGEA2B, MAGEB2, MAGEL2, MAIP1, MAMDC2, MAN1A1, MAN1C1, MAN2A2, MANSC4, MAOB, MAP1B, MAP2K3, MAP3K8, MAP4K4, MARCO, MARVELD1, MATN3, MBD3, MC4R, MC5R, MCM3, MCM3AP, MCM8, MDGA2, MEA1, MED13L, MED27, MED6, MED9, MEN1, MET, METAP1, METTL14, METTL17, MEX3B, MFAP2, MFAP4, MGA, MGARP, MICAL3, MICALL2, MIER1, MIGA1, MINDY1, MKNK1, MLST8, MLXIPL, MMD, MMP2, MORN3, MORN5, MPHOSPH8, MPP1, MPV17, MRFAP1, MRGBP, MRPL19, MRPL41, MRPS18A, MRPS2, MS4A4A, MSH6, MSMO1, MSR1, MSRB1, MT1H, MTBP, MTHFD1L, MTM1, MTMR4, MTR, MTRR, MXD3, MXRA7, MYBBP1A, MYCBP, MYCT1, MYH7B, MYL12A, MYL12B, MYL12BP2, MYLK, MYO9A, MYORG, MYRIP, NAA16, NAA38, NACC2, NADK2, NARF, NARS2, NAT1, NAV3, NBAS, NBL1, NBPF26, NCAPG2, NCK2, NCOR1, NDE1, NDST2, NDUFAF1, NDUFB1, NECAB3, NECAP2, NECTIN2, NEK3, NEMP2, NEU1, NFKBIB, NFKBIE, NFKBIZ, NIBAN2, NICOL1, NIFK, NIN, NIPAL4, NIPSNAP3A, NIPSNAP3B, NKAIN4, NKD2, NLRP11, NLRP12, NMB, NMD3, NME2, NOG, NONO, NOP56, NOS2, NOX3, NPL, NPNT, NPTN, NR1D1, NR2F2, NR6A1, NRIP1, NRSN1, NRXN3, NSF, NSMCE4A, NT5C, NT5C1B, NT5DC2, NT5E, NUDCD1, NUDCD3, NUDT11, NUDT12, NUDT5, NUDT7, NUFIP1, NUFIP2, NUGGC, NUP107, NUP155, NUP160, NUP93, NUSAP1, NXPH4, NXT1, OAZ1, ODAD2, OGFR, OR1J2, OR2A7, OR2M3, OR52W1, OR5K2, ORAI1, ORAI3, OSBPL11, OSBPL2, OSBPL3, OSER1, OSGEPL1, OSM, OTUD1, OVCH2, P2RX1, PABIR3, PABPC3, PAK2, PALM2AKAP2, PALMD, PALS1, PAM16, PAPOLA, PAPSS2, PARD6B, PATJ, PAXIP1, PBX2, PBXIP1, PCBD2, PCDH7, PCDHA6, PCDHB8, PCGF5, PCIF1, PCM1, PCYT1B, PDCD2, PDCL2, PDE12, PDE1C, PDE4D, PDGFA, PDSS1, PDSS2, PDXDC1, PDZK1IP1, PELP1, PEPD, PES1, PEX12, PFDN5, PFN1, PGD, PGM5, PGPEP1, PHF23, PHF7, PHKG1, PHPT1, PI15, PI4K2B, PIANP, PIAS2, PIK3C2A, PIK3C2B, PIK3IP1, PIM3, PIN1, PIN4, PITPNC1, PITPNM2, PITPNM3, PJA2, PKIA, PLA2G2A, PLA2G4C, PLA2R1, PLCD4, PLCG1, PLEKHF1, PLEKHM2, PLPP1, PLSCR3, PLTP, PLVAP, PLXNB1, PM20D2, PMP22, PMS2, PNMA6A, PNO1, PNPLA3, PNPLA6, POLH, POLR1F, POLR2C, POLR2J, POM121, POMK, POP5, POTEF, POTEI, POU2F2, PPARD, PPFIA3, PPIG, PPIH, PPOX, PPP1CA, PPP1R13L, PPP1R3B, PPP2R2D, PPP3CA, PPP4R2, PPP4R3B, PRADC1, PRC1, PRDM11, PRDM4, PRDM6, PRIM1, PRMT5, PRNP, PROM1, PRORP, PRR32, PRR5-ARHGAP8, PRRT2, PRTFDC1, PSMA2, PSMB2, PSMC1, PTAFR, PTBP1, PTDSS2, PTGIR, PTPN14, PTPN23, PTPN9, PTPRG, PTPRH, PTX3, PURB, PXMP4, PXT1, PYURF, R3HDM4, RAB12, RAB20, RAB23, RAB2B, RAB32, RAB33A, RAB35, RAB40A, RAB42, RABL6, RACGAP1, RAI1, RAI2, RALA, RANBP1, RANGRF, RAP1B, RARRES1, RASAL3, RASGRF2, RBBP4, RBBP8, RBM14, RBM28, RBM41, RBM8A, RBPJ, RCOR2, RCOR3, REEP1, REEP6, REV3L, RFFL, RFPL2, RFT1, RFWD3, RGS2, RGS22, RHBDD1, RHBDL1, RHEB, RHOA, RIDA, RIF1, RIMS3, RIN1, RIPOR1, RIT1, RITA1, RNASE3, RNASE4, RNF111, RNF114, RNF115, RNF130, RNF14, RNF148, RNF150, RNF169, RNF185, RNF187, RNF25, RNF38, RNF44, RO60, RPAP2, RPE65, RPIA, RPL23, RPL34, RPL36A, RPL7, RPN2, RPP30, RPRD1A, RPS2, RPS20, RPS23, RPS3A, RPS6KA1, RPS6KC1, RPS8, RPUSD4, RRP7A, RRP9, RSF1, RSKR, RSPO2, RSPRY1, RTCB, RTKN2, RTN4IP1, RTRAF, RUMY1, RUNX1, RUNX2, RUSF1, RUVBL1, S100A8, S100PBP, S1PR1, S1PR4, SAAL1, SALL3, SAMD15, SAT2, SC5D, SCARA3, SCD, SCFD1, SCML2, SCRIB, SCRN2, SDCBP, SDF4, SEC11A, SEC61G, SELENON, SELENOS, SEMA3E, SEMA7A, SENP2, SENP3, SERPINA6, SERPINB7, SERPINB9, SERPINE1, SERPINE2, SERTAD4, SETDB1, SF3B1, SF3B2, SF3B6, SFRP4, SFT2D1, SFXN1, SGK1, SGO1, SGO2, SGSH, SH3BGR, SH3BP1, SH3GL2, SH3TC1, SHISA8, SHROOM2, SHROOM4, SIAH2, SIGLEC15, SIGLEC16, SIGLEC9, SIM2, SIRAL2, SIRPB2, SIX2, SLC10A4, SLC12A8, SLC14A1, SLC15A2, SLC16A6, SLC16A7, SLC17A5, SLC17A6, SLC17A9, SLC1A3, SLC1A7, SLC22A3, SLC22A5, SLC24A1, SLC25A4, SLC27A2, SLC27A3, SLC29A3, SLC2A6, SLC36A1, SLC37A4, SLC38A9, SLC39A13, SLC39A3, SLC44A2, SLC44A5, SLC45A3, SLC47A1, SLC50A1, SLC51A, SLC51B, SLC5A6, SLC66A1, SLC6A18, SLC6A8, SLC9A7, SLF1, SLF2, SLX4, SMAD2, SMARCA1, SMC3, SMC6, SMKR1, SMYD5, SNAI2, SNAPC1, SND1, SNRNP200, SNRPD3, SNTB2, SNX11, SNX13, SOCS1, SOFU1, SORBS1, SOS1, SOX2, SPAG1, SPAG16, SPAG6, SPAG9, SPATA19, SPATA31C1, SPATA31F1, SPATA31G1, SPATA31H1, SPATA9, SPDYE18, SPEN, SPIN2B, SPINK13, SPIRE2, SPON2, SPTBN5, SQLE, SREK1, SRGAP1, SRM, SRRM4, SSC4D, SSR1, STAC3, STAG2, STAM2, STARD9, STC1, STEAP1B, STEAP3, STK32A, STX17, STX1B, SUCLG1, SUCLG2, SUGP2, SULT1C4, SUPT20HL1, SUSD1, SUSD4, SUZ12, SYCP2L, SYNE1, SYNE2, SYNJ2BP, SYNPO2, SZRD1, TAF1, TAF1B, TALDO1, TAS2R19, TASP1, TAX1BP3, TBCB, TBL2, TBXA2R, TCEAL2, TCERG1, TCF24, TCP11L2, TCTA, TECPR1, TEFM, TEP1, TERF1, TEX44, TGFB1I1, TGFBI, THADA, THAP10, THAP12, THOP1, THRB, THUMPD2, THUMPD3, TIMP2, TLCD4, TLK1, TLL2, TLNRD1, TLX2, TM4SF19, TMBIM6, TMC6, TMCC1, TMED1, TMEM121, TMEM130, TMEM179B, TMEM200C, TMEM217, TMEM219, TMEM222, TMEM229B, TMEM236, TMEM245, TMEM250, TMEM260, TMEM72, TMEM86B, TMEM88, TMEM91, TNF, TNFRSF13C, TNFRSF1B, TNIP2, TNKS, TNPO3, TOB1, TOGARAM1, TOMM34, TOP6BL, TOPORS, TP53I11, TP53I13, TPD52L1, TPM3, TPRA1, TPSAB1, TRABD, TRADD, TRAF6, TRAPPC1, TRAPPC2L, TRERF1, TRIB3, TRIM3, TRIM45, TRIM49, TRIR, TRMO, TRMT1L, TRMT61B, TRNT1, TRPM2, TSC22D1, TSC22D2, TSHZ1, TSHZ2, TSLIG3B, TSNARE1, TSPAN13, TSPAN16, TSPAN6, TSPOAP1, TSPYL1, TSPYL4, TTBK1, TTC27, TUBA4A, TUBB4A, TXNDC17, TXNDC5, TXNIP, TYMS, TYSND1, U2AF2, UBA3, UBAP1, UBAP2, UBB, UBE2E3, UBE2L6, UBE2V2, UBR4, UBR5, UBXN6, UFL1, ULBP2, ULK1, UNC93B1, URM1, UROS, USF2, USP10, USP17L7, USP28, USP37, USP47, USP7, UTP14C, UTP4, UTRN, VAMP5, VAT1, VAT1L, VCP, VEGFC, VEPH1, VEZF1, VEZT, VMA21, VPS18, VPS26C, VPS37C, VPS45, VSIG10, VXN, WAPL, WASHC3, WBP1L, WBP2, WDFY1, WDFY4, WDR45B, WDR46, WDR47, WDR49, WDR64, WEE2, WFDC1, WFDC2, WIPF2, WNT6, WNT7B, WTAP, XK, XPO1, XPO7, XRN2, XYLT2, YBEY, YIPF1, YPEL2, YPEL3, YTHDF2, YY1AP1, ZBED2, ZBED3, ZBTB10, ZBTB16, ZBTB17, ZBTB47, ZBTB7B, ZC2HC1C, ZC3H12D, ZC3H13, ZC3H14, ZC3H18, ZCCHC2, ZCWPW1, ZDHHC15, ZDHHC18, ZDHHC5, ZEB1, ZFHX3, ZFP69B, ZFPM1, ZFR, ZFTA, ZFYVE27, ZGLP1, ZHX2, ZKSCAN8, ZMYM1, ZMYM6, ZNF106, ZNF142, ZNF146, ZNF19, ZNF197, ZNF296, ZNF302, ZNF318, ZNF333, ZNF34, ZNF41, ZNF423, ZNF429, ZNF438, ZNF441, ZNF467, ZNF471, ZNF491, ZNF496, ZNF501, ZNF503, ZNF519, ZNF559, ZNF589, ZNF674, ZNF678, ZNF691, ZNF71, ZNF776, ZNF785, ZNF789, ZNF83, ZNF830, ZNF862, ZNHIT1, ZNRF1, ZSCAN12, ZSCAN18, ZWILCH
Column: aging-14-203807-s003.xlsx-Sheet1-Unnamed_18
Caption: m6A modification clusters using the “limma” package and took the intersection (Figure 5A and **Supplementary Table 4**)

Paper: PMC8791212 (part 9 of 10)
